Paper: PMC6016006 (part 4 of 5)
Source: Rummagene, which extracts columns of genes from supplementary tables. Genes are given as human symbols even where the study used another organism, and not in the table's order.

Column: Table_4.XLSX-miR-19b-3p-Unnamed_3
Caption: Supplementary Table **S4**  Click here for additional data file
Genes (485): ABCA1, ABCB7, ABCD3, ABHD17C, ABR, ACBD5, ACSL4, ADIPOR2, ADNP, ADRB1, ADSS2, AFF1, AFTPH, AGO1, ALG2, AMMECR1L, ANKIB1, ANKRD13C, ANO1, ANXA7, APPL1, ARAP2, ARC, ARFGEF3, ARFIP1, ARHGAP12, ARID4B, ARIH2, ARMC8, ARRDC3, ARRDC4, ASAP2, ASXL2, ATF2, ATG14, ATG16L1, ATP10A, ATP11A, ATP1A2, ATP2B2, ATP2C1, ATP6V1B2, ATRX, ATXN7, ATXN7L1, BEND3, BEND4, BLCAP, BMP3, BMPR2, BNC2, BRWD3, BTAF1, BTBD7, BTF3L4, C11orf96, C2CD5, C2orf42, C3orf70, CAB39, CACUL1, CAMSAP1, CAMSAP2, CAND1, CAPRIN2, CAST, CBFB, CBLN2, CCDC126, CCDC6, CCDC88A, CCM2, CCN2, CCND2, CCNL1, CCNT2, CCSER2, CD84, CDC42BPA, CDS1, CEP170, CEP350, CGN, CHD2, CHIC1, CHMP4B, CHST1, CLIP4, CLOCK, CLTC, CNGA3, CNKSR2, CNOT6, CNOT6L, CNTFR, COL1A2, COQ10B, CPEB3, CRACD, CREBRF, CSF2RB, CYLD, DBN1, DDX3X, DDX6, DENND6A, DIPK1A, DLX3, DMXL2, DNAJB1, DOCK5, DPYSL5, DSCAM, DSEL, DTNA, E2F8, EBF2, EDARADD, ELK3, ELL2, ELMOD2, ELOVL5, EMX2, ENC1, ENPP5, EPHB3, EPHX4, EPN2, EPS15, EREG, ESR1, ETV5, EVI5L, EXOC5, F3, FAM114A1, FAM168A, FAM20B, FAM43A, FAM76B, FBXO28, FBXO32, FBXO48, FBXO8, FHIP1A, FIBIN, FKBP15, FLNC, FMR1, FOXP1, FOXP2, FUT4, FXR1, FZD6, G3BP2, GAREM1, GET3, GIGYF1, GIT2, GJA1, GLRA3, GNAQ, GOLGA6A, GPCPD1, GPR137B, GRIN2A, GRK6, GRSF1, GSKIP, GTF2A1, HBP1, HDLBP, HIC1, HIP1, HIPK1, HIPK3, HNRNPF, HNRNPUL2, HOXA9, HPRT1, ID2, IGF1, IGF2R, IGFBP3, IGSF3, IMPDH1, INHBB, INSIG1, ITGA2, ITGA6, ITGB8, IVNS1ABP, JAKMIP1, JAZF1, KBTBD8, KCNA4, KCNJ2, KCNK10, KCNQ5, KIAA1217, KIAA2013, KIF13A, KIF3A, KLF10, KLF7, KLHL20, KLHL42, KPNA3, KPNA6, LCLAT1, LDAF1, LDLR, LGALSL, LIN9, LONRF1, LPP, LRCH1, LRIG1, LRRC8B, LSM12, MAGI2, MAN1C1, MAP3K2, MAP4K3, MAPK1, MAPK6, MAPK8, MB21D2, MBD6, MDFIC, MDM4, MECOM, MED12L, MED13, MEMO1, MFSD6, MIER1, MLLT6, MOB1B, MON2, MRTFB, MSMO1, MTMR6, MYCN, MYLIP, NAALADL2, NALF1, NBEA, NBEAL2, NCALD, NDFIP2, NME7, NPAS2, NR3C2, NRBF2, NRBP1, NRK, NUFIP2, NUP54, OTUD1, OTUD7B, PAK6, PATL1, PCDH10, PCDHA1, PCDHA10, PCDHA11, PCDHA12, PCDHA13, PCDHA2, PCDHA3, PCDHA4, PCDHA5, PCDHA6, PCDHA7, PCDHA8, PCDHAC1, PCDHAC2, PDE5A, PHAF1, PHF12, PHF13, PHLDA3, PHTF2, PI15, PIK3R3, PKNOX1, PLXNA4, PLXNC1, PMEPA1, PNRC1, POU3F2, PPARA, PPP2R5E, PPP6R1, PPTC7, PRC1, PRICKLE2, PRKACB, PROX1, PRR5L, PRUNE2, PSAP, PSD, PTEN, PTPN14, PTPRD, PTPRG, PXDN, RAB14, RAB18, RAB33B, RAB8B, RALGPS1, RAP1A, RAP1B, RAP2C, RAPGEF2, RAPGEF4, RASSF2, RBFOX2, RBM20, RBMS1, RBMS3, RCOR3, REEP1, REEP3, RELCH, RFX4, RGL1, RHEBL1, RHOB, RICTOR, RIN2, RNF11, RNF111, RNF145, RNF167, RNF19A, RNF216, RNF38, ROBO2, ROR1, RORA, RPS6KA2, RRAGD, RTN1, RUNX3, S100PBP, S1PR1, SACK1D, SBF2, SCN3A, SDC1, SEC11A, SEC22A, SEC61A2, SEC63, SECISBP2L, SEL1L3, SEMA4C, SERINC3, SH3D19, SH3RF3, SHCBP1, SIN3B, SIPA1L1, SIRT5, SKIDA1, SKIL, SLC24A3, SLC25A6, SLC26A4, SLC26A7, SLC31A2, SLC35F1, SLC6A8, SLC8A1, SLC9A6, SMARCA2, SMARCD2, SMG1, SMOC1, SMOC2, SNX17, SOCS3, SOS2, SOX4, SOX6, SPATA2, SPOCK1, SPTSSB, ST3GAL5, STEAP2, STK26, STK33, STK35, SULF1, SUZ12, SV2A, SYBU, SYNM, SYT1, SYT11, SYT6, TAF4, TAOK1, TBC1D25, TBK1, TBR1, TENT2, TESK2, TET3, TFCP2L1, TFDP2, TGFBR2, TGIF1, TGM3, TGOLN2, THBS1, THSD7A, TIA1, TIPARP, TMBIM6, TMEM132B, TMEM196, TMEM245, TMEM63B, TNFAIP3, TNKS, TNPO2, TNRC6A, TNRC6B, TOM1L2, TRAK2, TRIM23, TRIM33, TSC1, TSHZ3, TUB, TXK, TXLNA, UBE2A, UBE2D2, UBL3, UBXN2B, USP12, USP13, USP37, VAMP3, VCPIP1, VPS4B, VSTM2B, VTI1A, WBP1L, WBP4, WDFY3, WDR1, WDR26, WDR44, WDR45B, WNK1, WNT3, YTHDF2, ZBTB10, ZBTB11, ZBTB14, ZBTB18, ZBTB4, ZDHHC18, ZDHHC23, ZDHHC7, ZER1, ZFPM2, ZFYVE9, ZMAT3, ZMYND11, ZNF217, ZNF367, ZNF516, ZNF521, ZNF654, ZNF711, ZNF804A, ZPLD1

Column: Table_4.XLSX-miR-301a-3p-Table_S4-5_Consensus_target_genes_of_miR-301a-3p_were_summarized_by_3_different_target_prediction_algorithms
Caption: Supplementary Table **S4**  Click here for additional data file
Genes (638): AAK1, ABCB7, ABCC5, ABHD3, ABRAXAS2, ACBD3, ACBD5, ACSL1, ACSL4, ACVR1, ADAM12, ADCY1, ADGRB3, AFF1, AGFG1, AGO1, AGO4, AKAP1, ALDH3A2, AMPD3, ANKIB1, ANKRD12, ANKRD13C, ANKRD28, AP1G1, APCDD1, APPL1, ARAP2, ARFGAP1, ARHGAP1, ARHGAP12, ARHGAP21, ARHGEF12, ARHGEF26, ARHGEF4, ARID4B, ARL13B, ARL6IP1, ARX, ASXL2, ATF7, ATG14, ATG16L1, ATG2B, ATP11A, ATP12A, ATP6V0E1, ATP6V1B2, ATRN, BAG5, BAHD1, BBX, BCO1, BHLHE41, BIRC6, BLCAP, BMP6, BMPR2, BOD1L2, BPTF, BROX, BRWD1, BRWD3, BTAF1, BTBD10, BTBD3, BTBD7, BTF3L4, BTG1, C1S, C2CD5, C2orf15, C5, CA13, CADM2, CAMK2D, CAMSAP2, CAMTA1, CAPRIN2, CBFB, CBY1, CCDC126, CCDC137, CCDC6, CCDC85A, CCDC88A, CCSER2, CD69, CDADC1, CDC5L, CDK19, CDS1, CEP120, CEP170, CEP55, CFL2, CGGBP1, CHD5, CHIC1, CHMP3, CHST1, CHST11, CLCN3, CLCN5, CLIP1, CLTC, CMPK1, CMPK2, CMYA5, CNIH1, CNOT4, CNOT7, CNTNAP3B, COL19A1, COX10, COX8C, CPEB1, CPEB3, CRACD, CRISPLD1, CSF1, CSMD1, CSNK1G1, CTSK, CUL3, CYLD, CYP2U1, CYSLTR1, DAAM1, DCBLD2, DCP2, DCPH1, DDX6, DENND10, DENND2D, DENND4C, DEPDC1, DGKE, DIAPH3, DICER1, DIP2A, DLG5, DLL1, DNAJC16, DNAJC3, DNAL1, DPYSL2, DSEL, DYNC1LI2, DYNLL2, EDA, EDEM1, EDN1, EFR3A, EGLN3, EIF4E2, ELK3, ELL2, EMX2, ENDOD1, ENPP4, ENPP5, EOGT, EPC2, EPS15, ERBIN, ERCC4, EREG, ESR1, ETNK1, EXOC5, FAM169A, FAM20B, FAM234A, FAM78A, FASTK, FAT3, FBXO28, FBXO48, FBXO9, FBXW11, FECH, FIBIN, FMR1, FOSL1, FOXF2, FRMD6, FRZB, FSTL5, FXR1, FZD6, G0S2, GABRR1, GADD45A, GALNT13, GAREM1, GDA, GGA1, GJA1, GMFB, GMNC, GOLT1B, GPATCH8, GPR158, GPR65, GRB10, GSAP, GTF2H1, GUCY1A1, GZMK, HABP4, HADHA, HADHB, HBP1, HBS1L, HCFC2, HECA, HECW2, HEG1, HERC3, HIPK3, HIVEP2, HOXA3, HPRT1, HS3ST5, IER3IP1, IGF1, IGSF3, IL15, IL1RAP, IMPDH1, INHBB, INO80, INSIG1, IRF1, ITGB8, ITPK1, ITPR1, ITPRIPL2, JADE1, JAKMIP1, JARID2, JCAD, JMY, KBTBD8, KCNA4, KCTD10, KCTD20, KDM2A, KIAA1191, KIAA1217, KIF13A, KLF7, KLHL20, KMT2C, KMT5B, KRTAP2-3, KRTAP26-1, LARP4, LCLAT1, LCOR, LCORL, LDAF1, LDLR, LDLRAD4, LGALSL, LIPA, LMLN, LNPEP, LONRF1, LONRF3, LRCH1, LRCH2, LRIG1, LRP12, LRP2, LRP4, LRP6, LRP8, LRRC45, LRRTM2, LRRTM3, LSMEM1, LY75, LYRM9, MACIR, MAGI2, MAML1, MAP3K12, MAP3K20, MAP3K9, MAP4, MAP7D2, MAPK1, MAPK10, MAPK8, MAPRE3, MAT2B, MB21D2, MBD2, MBNL1, MBNL3, MCC, MDFIC, MDM4, MECP2, MED12L, MEMO1, MEOX2, MET, METTL14, MEX3D, MFSD6, MID1IP1, MIER1, MIER3, MIGA1, MIGA2, MLLT10, MLLT6, MMGT1, MOG, MON2, MPHOSPH9, MPPED2, MREG, MSMO1, MTCL1, MTMR10, MTMR4, MUC15, MYBL1, MYLK4, MYT1, MYT1L, NAA30, NAA50, NALF1, NAP1L3, NBEA, NCKAP5, NCOA1, NDEL1, NEK9, NEUROG1, NHLH2, NHSL1, NIBAN3, NIPA1, NKAPD1, NOX4, NPAT, NPEPL1, NPNT, NPTN, NR3C2, NRBF2, NRP2, NSD3, NUP133, NUS1, OCRL, OSBPL6, PAFAH1B2, PAK6, PAN3, PCDHB4, PCSK5, PDCD1LG2, PDE3B, PDGFRA, PDIK1L, PDK1, PDZD11, PELI1, PEX5L, PGAP1, PGM2L1, PHAF1, PHF12, PHF14, PHF20, PHF3, PHKA1, PIGA, PIGK, PIK3C2A, PIK3CB, PIKFYVE, PIP4P1, PIP4P2, PITPNM2, PKHD1, PLAA, PLCB1, PMEPA1, POC1A, POGZ, POU3F2, POU4F1, PPARG, PPP1R15B, PPP6R1, PPP6R2, PPP6R3, PRKAA1, PRKAA2, PRKD3, PRKG1, PRUNE2, PSAP, PSD, PTEN, PTGES3, PTP4A1, PTPN4, PTPRG, PTPRM, PUF60, PXDN, PXK, PXYLP1, R3HDM1, RAB14, RAB34, RAB5A, RAB9B, RACGAP1, RAD51B, RALBP1, RALGPS2, RAP2C, RAPGEF4, RASA1, RASD1, RASGEF1A, RASL12, RASSF2, RB1CC1, RBBP8, RBM20, RBM25, REEP1, RELCH, RFX5, RFX7, RLIM, RNF145, RNF2, RNF216, RNF38, RO60, ROBO2, RPA2, RPS6KA5, RRAGD, RTCA, RTN1, RUNX3, S1PR1, SACM1L, SALL3, SAMD8, SAMTOR, SAP18, SAR1B, SASH1, SAXO6, SBF2, SBNO1, SCML4, SCN3A, SDC4, SECISBP2L, SEL1L3, SERINC3, SESTD1, SFMBT1, SGCB, SH3D19, SHANK2, SIK1, SIX4, SKIDA1, SKP1, SLAIN1, SLC12A7, SLC13A2, SLC1A3, SLC24A2, SLC24A3, SLC35D1, SLC35F3, SLC44A1, SLC4A7, SLC6A4, SLC6A6, SLC8A1, SLC9A2, SLF2, SLMAP, SMAD5, SMARCD2, SMLR1, SMOC1, SMOC2, SMYD2, SNAP25, SNIP1, SNPH, SNX2, SNX27, SNX31, SOCS5, SOCS6, SOS2, SOX4, SPART, SPATA2, SPEN, SPHK2, SPOCK1, SPOPL, SPTY2D1, ST18, ST8SIA3, ST8SIA5, STARD13, STEAP4, STIM2, STIMATE, STK33, STK4, STX6, SUB1, SULF1, SWSAP1, SYBU, SYN2, SYT6, SZRD1, TAF4, TAF4B, TAFA1, TARDBP, TBC1D8, TBL1XR1, TCEA1, TCIM, TENT2, TENT5B, TESK2, TET3, TFCP2L1, TGFB2, TGFBR2, THOP1, THSD7A, TLR7, TMEM151B, TMEM170B, TMEM250, TMEM50B, TNF, TNRC6A, TOGARAM1, TOM1L1, TOM1L2, TP53INP1, TRERF1, TRIM2, TRIM23, TRIM3, TRIM37, TRPC3, TRPC5OS, TRPS1, TSC1, TSEN34, TSPYL2, TTYH3, TWF1, UBA3, UBE2D1, UBE2D2, UBE3B, UBFD1, UBN2, UBR7, UBXN2B, UCP3, ULK2, UPK1B, USP13, USP28, USP32, USP33, UTS2B, UXS1, VGLL4, VPS13D, VPS37A, VSIG10, WASL, WDFY3, WDR1, WDR20, WDR33, WDR47, WEE1, WNK1, WNT1, WNT2B, WRNIP1, XK, YTHDF2, ZBTB18, ZBTB4, ZCCHC14, ZDHHC23, ZFC3H1, ZFPM2, ZFYVE26, ZFYVE9, ZMAT3, ZNF107, ZNF12, ZNF217, ZNF250, ZNF555, ZNF583, ZNF594, ZNF609, ZNF684, ZNF711, ZNF800, ZNF853, ZPLD1

Column: Table_4.XLSX-miR-301a-3p-Unnamed_1
Caption: Supplementary Table **S4**  Click here for additional data file
Genes (1023): AAK1, ABCA1, ABCB7, ABHD3, ABRAXAS2, ACBD3, ACBD5, ACER2, ACSL1, ACSL4, ACVR1, ACVR1C, ACVR2A, ADAM12, ADAMTS18, ADAMTS19, ADARB2, ADCY2, ADCYAP1, ADGRB3, AFAP1L1, AFF1, AFF3, AGFG1, AGO1, AGO2, AGO3, AGO4, AGPAT3, AJAP1, AKAP1, AKAP11, AKIRIN2, ALG14, ALX4, AMPD3, ANKFY1, ANKIB1, ANKRD12, ANKRD13C, ANKRD28, ANKRD52, APCDD1, APPL1, AR, ARAP2, ARFGEF1, ARFIP1, ARHGAP1, ARHGAP12, ARHGAP24, ARHGAP35, ARHGEF12, ARHGEF26, ARHGEF4, ARID4B, ARID5B, ARK2C, ARL4A, ARL6IP1, ARRDC3, ARX, ASXL2, ATG14, ATG16L1, ATG2B, ATG4D, ATP11A, ATP13A3, ATP2B2, ATRN, ATXN1, ATXN2, ATXN7L1, B4GALNT3, B4GALT5, BACH2, BAG5, BAHD1, BARHL2, BAZ1A, BAZ2A, BBX, BCAT1, BCL2L11, BHLHE40, BHLHE41, BIRC6, BLCAP, BMP3, BMPR2, BPTF, BRWD1, BRWD3, BTAF1, BTBD3, BTBD7, BTF3L4, BTG1, C4orf36, CADM2, CALB1, CALM2, CAMSAP2, CANX, CAPRIN2, CASD1, CAST, CAV2, CBFB, CBLB, CBX6, CC2D1B, CCDC126, CCDC144A, CCDC6, CCDC71L, CCDC85A, CCDC88A, CCDC9, CCNA2, CCND3, CCNY, CCSER2, CCT6A, CD2AP, CD69, CDADC1, CDC73, CDH20, CDK19, CDKN1A, CDS1, CEBPE, CENPO, CEP170, CEP55, CFL2, CHD5, CHD9, CHIC1, CHMP3, CHMP4B, CHRM2, CHST1, CHST11, CLCN3, CLCN5, CLCN6, CLIP1, CLOCK, CLTC, CMPK1, CMPK2, CNIH1, CNOT2, CNOT6, CNOT6L, CNOT7, CNR1, CNTNAP5, COG5, COL19A1, COL9A3, COX7A2L, COX8C, CPEB1, CPEB2, CPEB3, CPEB4, CRACD, CREB1, CREB5, CRISPLD1, CSF1, CSMD1, CSNK1G1, CSNK2A1, CTIF, CUL3, CYB5R4, CYLD, CYP2U1, DAAM1, DCAF8, DCBLD2, DCP2, DCUN1D3, DCUN1D4, DDI2, DDX6, DEDD, DENND1A, DENND4C, DEPDC1, DGKE, DGKH, DIAPH3, DICER1, DIP2A, DIP2C, DLC1, DLG2, DLG5, DLL1, DMRT3, DNAJC16, DNAL1, DNM2, DOCK3, DPYSL2, DSEL, DYNC1LI2, DYNLL2, DYRK2, E2F2, E2F7, EBF3, EDN1, EFNA5, EFNB2, EFR3A, EGLN3, EGR3, EIF4E3, ELK3, ELL, EMX2, ENAH, ENDOD1, ENPP4, ENPP5, ENPP6, EOGT, EPB41L1, EPC1, EPC2, EPHA7, EPHB4, EPS15, ERBB3, ERBB4, ERBIN, ERC1, EREG, ERP44, ESCO2, ESR1, ESS2, ETNK1, ETV3, EXOC5, F3, FAM107B, FAM13A, FAM13B, FAM20B, FAM216A, FAM222A, FAM234A, FAM43A, FAM53B, FAM78A, FANCA, FASTK, FAT3, FAXC, FBXO10, FBXO28, FBXO48, FBXO9, FBXW11, FERMT2, FGF10, FIBIN, FICD, FIGN, FMNL3, FMR1, FNDC4, FOSL1, FOSL2, FOXF2, FOXP1, FRMD6, FRZB, FSD1L, FSTL5, FUBP1, FUT9, FXR1, FYCO1, FYN, FZD3, FZD6, G3BP2, GABRB2, GADD45A, GADD45B, GAN, GAP43, GAPVD1, GAREM1, GATAD2B, GBX2, GDA, GGA1, GGA2, GJA1, GLRA3, GMEB1, GMFB, GMNC, GNPTG, GOLT1B, GPATCH8, GPBP1, GPC6, GPCPD1, GPR158, GPR174, GPT2, GRB10, GRID2, GRIK2, GRIN2A, GTF2H1, HABP4, HADHA, HBP1, HCFC2, HECA, HECTD1, HECW2, HEG1, HHIP, HIPK3, HIVEP2, HLF, HOMER1, HOOK3, HOXA3, HOXA5, HOXB1, HOXB2, HOXB3, HOXC8, HOXD1, HPRT1, HRK, HS3ST5, HSPA8, IER3IP1, IGF1, IGF2BP1, IGFBP5, IGSF3, IKZF4, IKZF5, IL15, IL1RAP, IL6ST, IMPDH1, ING1, INHBA, INHBB, INO80, INSIG1, INSYN2B, INTS8, IPCEF1, IQGAP2, IRF1, ITGA11, ITGA4, ITGA9, ITGB8, ITPK1, ITPKB, ITPR1, ITPRIPL2, JADE1, JAKMIP1, JARID2, JCAD, KALRN, KAT7, KATNBL1, KBTBD8, KCNA4, KCNB1, KCNJ10, KCNJ15, KCNJ6, KCNK10, KCNN3, KCTD20, KDM2A, KDM7A, KIAA0319L, KIAA1210, KIAA1217, KIF13A, KIF5C, KIT, KLF11, KLF13, KLF3, KLF6, KLF7, KLHDC8A, KLHL15, KLHL20, KLHL21, KLHL3, KMT2A, KMT2C, KMT5B, LAMC1, LARP4B, LBR, LCLAT1, LCOR, LDAF1, LDLR, LDLRAD4, LGALSL, LIMD2, LIN28A, LMBRD2, LMLN, LMTK2, LNPEP, LONRF1, LONRF3, LRCH1, LRCH2, LRIG1, LRP12, LRP1B, LRP4, LRP6, LRP8, LRRTM2, LVRN, LYSMD2, LYSMD3, LZIC, MACIR, MAF, MAFB, MAFG, MAML1, MAML3, MAP1B, MAP3K12, MAP3K20, MAP3K9, MAP4, MAP4K4, MAP7, MAPK1, MAPK6, MAPRE3, MARCHF2, MARK3, MAST2, MAT2B, MB21D2, MBD2, MBNL1, MBNL3, MCC, MCTP1, MDFIC, MDGA2, MDM4, MECP2, MED12L, MEMO1, MEOX2, MET, MEX3D, MFSD6, MIB1, MID1IP1, MIER1, MIER3, MIGA1, MIGA2, MLEC, MLLT10, MLLT6, MMGT1, MOB3B, MPPED2, MSMO1, MTCL1, MTF1, MTMR10, MTMR12, MTMR6, MTMR9, MXD1, MYB, MYBL1, MYO10, MYT1, MYT1L, N4BP1, NAA30, NAA50, NABP1, NACC2, NALF1, NALF2, NAP1L3, NAV2, NBEAL1, NCKAP1, NCKAP5, NCKIPSD, NCOA1, NCOA3, NDEL1, NDRG2, NECTIN3, NEDD4L, NEK9, NEURL1B, NEUROD1, NEUROG1, NEXMIF, NFATC2, NFIA, NFIB, NFIC, NHLH2, NHS, NHSL1, NHSL2, NIPA1, NIPA2, NKAPD1, NME7, NOCT, NOL4, NOVA2, NPAT, NPEPL1, NPNT, NPTN, NPTX1, NR2C2AP, NR3C2, NRARP, NRBF2, NRDC, NRP1, NSD3, NUDT10, NUFIP2, NUP133, NUS1, OSBPL6, OSTF1, OTUD3, OTUD4, OTX2, PAFAH1B1, PAK6, PAN3, PAX6, PCGF5, PCNX1, PCYT1B, PCYT2, PDE3B, PDE4D, PDE5A, PDE7B, PDGFRA, PDIK1L, PELI1, PEX5L, PFKFB3, PFN2, PGM2L1, PHACTR2, PHACTR4, PHAF1, PHAX, PHF12, PHF14, PHF20, PHF3, PI4KA, PIGA, PIK3C2A, PIK3CB, PIKFYVE, PIP4P1, PIP4P2, PITPNM2, PKDCC, PLAA, PLCB1, PLCL2, PLEKHF2, PLLP, PLXDC2, PMEPA1, PNRC1, POU3F2, POU4F1, POU6F1, PPARG, PPARGC1A, PPFIA2, PPP1R15B, PPP1R9A, PPP2R5E, PPP6R1, PPP6R2, PPP6R3, PRICKLE2, PRKAA1, PRKAB1, PRKACB, PRKD3, PRKG1, PRNP, PROX1, PRR14L, PRR15, PRR5L, PRRG4, PRUNE2, PSAP, PSD, PTBP2, PTEN, PTGES3, PTGFRN, PTGR3, PTP4A1, PTPN14, PTPN4, PTPRD, PTPRG, PTPRJ, PTPRM, PURG, PWWP3B, PXDN, PXK, PXMP4, PXYLP1, QKI, QSER1, R3HDM1, RAB10, RAB12, RAB14, RAB1A, RAB30, RAB34, RAB5A, RAB5B, RAB9B, RACGAP1, RAI2, RALBP1, RALGAPA2, RALGPS1, RALGPS2, RAP2C, RAPGEF4, RARB, RASAL1, RASD1, RASGEF1A, RASGRF2, RASSF2, RASSF3, RB1CC1, RBBP8, RBFOX2, RBM17, RBM20, RBM25, RBM33, RDX, REEP1, RELCH, RFX7, RLIM, RMND5A, RND2, RNF103-CHMP3, RNF11, RNF145, RNF180, RNF2, RNF213, RNF216, RNF38, RNPEPL1, RO60, ROBO1, ROBO2, ROCK2, RORB, RPA2, RPRD1A, RPS6KA3, RPS6KA5, RRAGD, RTCA, RTN1, RUNDC1, RUNX1T1, RUNX3, RXRA, RYBP, S1PR1, S1PR2, SALL3, SAMD8, SAMTOR, SAR1B, SASH1, SATB1, SATB2, SBF2, SBNO1, SCARA3, SCML2, SCML4, SCRT1, SCUBE3, SEC31B, SECISBP2L, SEL1L3, SERBP1, SERINC3, SERPINH1, SESTD1, SETD7, SFMBT1, SGCB, SGTB, SH3D19, SH3PXD2A, SHANK2, SHC3, SIK1, SIK2, SIRT7, SIX4, SKIDA1, SKP1, SLAIN1, SLC12A5, SLC12A7, SLC13A2, SLC24A2, SLC24A3, SLC25A12, SLC25A26, SLC25A32, SLC25A44, SLC25A46, SLC27A1, SLC2A1, SLC2A4RG, SLC35D1, SLC35F3, SLC39A10, SLC43A2, SLC44A1, SLC4A5, SLC6A6, SLC71A1, SLC8A1, SLC9A2, SLMAP, SMAD5, SMARCD2, SMCR8, SMOC1, SMOC2, SMURF2, SNAP25, SND1, SNIP1, SNPH, SNX2, SNX27, SNX5, SOCS2, SOCS5, SOCS6, SOS2, SOWAHB, SOX21, SOX4, SOX5, SP1, SPART, SPATA2, SPEN, SPHK2, SPIRE1, SPOCK1, SPOPL, SPRED1, SPRY4, SPTY2D1, SRSF10, SRSF2, SRSF7, ST18, ST3GAL3, ST8SIA3, ST8SIA5, STARD13, STAT3, STC1, STIM2, STIMATE, STK33, STON2, STOX2, STT3B, STX12, STX6, STX7, SUB1, SUGT1, SULF1, SUV39H1, SYBU, SYNCRIP, SYNM, SYT10, SYT2, SYT6, SZRD1, TACC1, TACC2, TAF1D, TAF4, TAF4B, TAFA1, TANC1, TANC2, TAOK1, TARDBP, TBC1D12, TBC1D8, TBCEL, TBL1XR1, TBPL1, TCF4, TCIRG1, TENM1, TENT2, TENT5B, TERF2, TES, TESK2, TET3, TEX2, TEX261, TFCP2L1, TFDP2, TGFA, TGFB2, TGFBR1, TGFBR2, TGFBRAP1, TGOLN2, THOP1, THRA, THSD7A, TIMP2, TLCD3A, TMEM151B, TMEM167B, TMEM170B, TMEM236, TMEM250, TMEM50B, TMEM63B, TMEM9B, TMOD1, TMOD3, TNF, TNFRSF1B, TNFSF10, TNPO1, TNRC6A, TNRC6B, TNRC6C, TOB2, TOGARAM1, TOM1L2, TP63, TRERF1, TRIM2, TRIM3, TRIM37, TRPC3, TRPS1, TSC1, TSC22D1, TSHZ1, TSPAN18, TSPAN3, TSPOAP1, TSPYL2, TTYH3, TXNIP, UBAP2L, UBB, UBC, UBE2D1, UBE2D2, UBE2D3, UBE2W, UBE3B, UBN2, UBXN2B, UCP3, UGCG, UGT8, UHMK1, UHRF2, ULK2, UNC13A, USP13, USP28, USP32, USP33, USP44, USP46, USP47, USP48, USP6, USP8, UTS2B, UXS1, VANGL1, VAPA, VAV2, VCF1, VCPIP1, VGLL2, VGLL3, VGLL4, VMP1, VPS13D, VPS37A, VPS37B, VSIG10, WASL, WDFY2, WDFY3, WDR20, WDR47, WDR7, WEE1, WNK1, WNK3, WNT1, WNT10A, WNT2B, WRN, WRNIP1, XPO4, YIPF5, YTHDF2, YY1, ZBTB16, ZBTB18, ZBTB20, ZBTB35, ZBTB37, ZBTB4, ZBTB7A, ZBTB7B, ZC3H12C, ZCCHC14, ZCCHC24, ZDHHC14, ZDHHC2, ZDHHC23, ZDHHC7, ZEB1, ZFAND5, ZFC3H1, ZFP3, ZFP91, ZFPM2, ZFYVE26, ZFYVE9, ZIC5, ZMAT3, ZNF217, ZNF275, ZNF3, ZNF451, ZNF609, ZNF652, ZNF704, ZNF711, ZNF784, ZNF800, ZNF804B, ZNF827, ZNRF3, ZPLD1

Column: Table_4.XLSX-miR-301a-3p-Unnamed_2
Caption: Supplementary Table **S4**  Click here for additional data file
Genes (934): AAK1, ABCA1, ABCB7, ABCC3, ABCC5, ABCE1, ABL2, ABRAXAS2, ACBD3, ACBD5, ACSL4, ACVR1, ADAM12, ADAM23, ADAMTS15, ADAMTS18, ADAMTS19, ADAMTS5, ADCY1, ADCY2, ADCY4, ADGRB3, AGFG1, AGO1, AGO3, AGO4, AK2, AKAP1, AKAP7, ALDH3A2, ALX4, AMER1, AMMECR1, ANGEL2, ANKIB1, ANKRD13C, ANKRD52, ANXA4, AP3M1, AP4E1, APCDD1, APPL1, AR, ARAP2, ARFIP1, ARHGAP1, ARHGAP12, ARHGAP19, ARHGAP20, ARHGAP21, ARHGEF12, ARHGEF4, ARID4B, ARK2C, ARK2N, ARL6IP1, ARL8B, ARRDC3, ARX, ASAP1, ASXL2, ATAD3C, ATG14, ATG16L1, ATP11A, ATP2B4, ATP6AP2, ATP6V0D1, ATP6V1C1, ATXN1, ATXN2, ATXN3, ATXN7L1, ATXN7L2, B4GALNT3, B4GALT5, BAG5, BAHD1, BARHL2, BBX, BCL11A, BCL2L11, BCLAF3, BHLHE41, BICC1, BLCAP, BMP3, BMPR1B, BMPR2, BOD1L2, BPTF, BRWD1, BRWD3, BTAF1, BTBD10, BTBD3, BTF3L4, BTG1, C11orf87, C12orf75, C1GALT1, C1S, C2CD5, C4orf33, CABP7, CALM2, CAMSAP2, CAMTA1, CAND1, CANX, CAPRIN2, CASD1, CAST, CAV2, CBFB, CBLB, CBY1, CCDC126, CCDC144A, CCDC6, CCDC85A, CCDC88A, CCKBR, CCL1, CCNG2, CCNY, CCT6A, CD163L1, CD69, CDADC1, CDC14A, CDC37L1, CDH20, CDK19, CDK5R1, CDKN1A, CDS1, CENPO, CEP170, CEP55, CERS3, CERS6, CFAP47, CFL2, CHD5, CHD9, CHIC1, CHMP3, CHMP4B, CHRM2, CHRNB2, CHST1, CHST11, CIP2A, CLCN3, CLCN5, CLCN6, CLIP1, CLOCK, CLTC, CMPK1, CNOT1, CNOT4, CNOT6, CNOT7, CNR1, CNTNAP3B, CNTNAP5, COX8C, CPEB1, CPEB3, CPEB4, CREB1, CREB5, CRISPLD1, CSF1, CSK, CSMD1, CSNK2A1, CTAGE15, CTAGE4, CTAGE6, CTAGE8, CTAGE9, CUL3, CUL5, CXCL6, CYB5R4, CYBRD1, CYLD, CYP1B1, CYP2U1, CYSLTR1, CYTH4, DAAM1, DCDC2, DCP2, DCPH1, DCUN1D3, DDX3X, DDX6, DEDD, DENND10, DENND1A, DGKE, DGKH, DGKI, DIAPH3, DICER1, DIPK2A, DLG2, DNAJC16, DNAJC18, DNAL1, DNM2, DNM3, DOCK3, DPP8, DPYSL2, DSEL, DST, DTX4, DUS4L, DYNC1LI2, DYNLL2, E2F1, E2F2, E2F7, EBF3, EDA, EDN1, EFNB2, EGR3, EIF2AK2, EIF4E2, EIF4E3, EIF5A2, ELAVL4, ELK3, EMX2, ENDOD1, ENPP5, EOGT, EPB41L1, EPB41L5, EPC1, EPG5, EPHB4, EPS15, ERAP1, ERBB4, ERBIN, ERCC4, EREG, ERMP1, ERP44, ESCO2, ESR1, EXOC5, EYA3, F3, FAM110C, FAM135B, FAM234A, FAM43A, FAM9C, FASTK, FAT3, FAXC, FBXO21, FBXO28, FBXO33, FBXO48, FBXW11, FECH, FGF9, FICD, FIGN, FKTN, FMNL3, FMR1, FOSL1, FOSL2, FOXF1, FOXF2, FOXP1, FRMD6, FRYL, FRZB, FSD1L, FSTL5, FUT9, FXR1, FYCO1, FZD3, FZD6, G3BP2, GABRA1, GABRA3, GADD45A, GALNT13, GAP43, GAREM1, GATAD2B, GDA, GGNBP2, GJA1, GLRA3, GNS, GOLT1B, GPCPD1, GPER1, GPR137C, GPR158, GRAMD1B, GRB10, GRID2, GSTK1, GTF2H1, GTPBP10, GUCY1A1, H3-3A, HABP4, HAS3, HBP1, HCCS, HECA, HECW2, HEG1, HERC3, HFM1, HHEX, HIF1AN, HIPK3, HIVEP2, HLA-DQB2, HLF, HOMER1, HOXA3, HOXB1, HOXB3, HOXC8, HPRT1, HRK, HS3ST5, HSD17B11, HSPA8, IER3IP1, IER5L, IFRD2, IGF1, IGSF3, IKZF2, IKZF4, IL15, IL17RD, INHBA, INHBB, INSIG1, INSM2, IRF1, ITGA11, ITGA5, ITGA9, ITGB8, ITPKB, ITPR1, ITPRIPL2, JADE1, JAKMIP1, JARID2, JMY, KANSL1, KAT7, KBTBD6, KBTBD8, KCNA1, KCNA4, KCNJ10, KCNJ6, KCNK10, KCNN3, KCTD19, KCTD20, KDM2A, KDM6B, KIAA1549, KIF13A, KIF14, KIF5A, KIT, KLF13, KLF3, KLF6, KLF7, KLHL20, KLHL21, KLHL3, KMT2A, KMT2C, KPNB1, KREMEN1, KRT23, KRT38, KRT76, KRTAP2-3, KRTAP26-1, KSR2, L3MBTL1, LARP4B, LAS1L, LCLAT1, LCOR, LDLR, LDLRAD4, LGALSL, LIMD2, LIPA, LIX1, LMBR1, LNPEP, LONRF1, LRCH1, LRIG1, LRP12, LRP1B, LRP2, LRP4, LRRC27, LSM14A, LY75, LYSMD2, LYSMD3, LZIC, M6PR, MACIR, MAF, MAFB, MAFF, MAML3, MAN1C1, MAP3K20, MAP3K5, MAP3K9, MAPK1, MAPK10, MAPRE1, MARCHF2, MARCHF3, MARCHF7, MARF1, MASTL, MATN3, MB21D2, MBNL1, MBOAT2, MCOLN2, MDFIC, MDGA2, MDM4, MECP2, MED12L, MED18, MEMO1, MEOX2, MET, MFSD6, MGAT4A, MGST1, MID1IP1, MIER1, MIGA1, MIGA2, MINDY2, MITF, MLLT10, MLLT6, MMP10, MMP15, MOB3B, MPHOSPH9, MRAS, MRGPRX3, MRTFA, MSI2, MTCL1, MTF1, MTMR4, MTMR6, MTMR9, MXD1, MYBL1, MYO9A, MYT1, MYT1L, NAA30, NAA50, NABP1, NALF1, NALF2, NAP1L1, NCKAP1, NCOA1, NDEL1, NDUFB2, NECTIN3, NEMP2, NEU3, NEURL1B, NEUROD1, NEUROG1, NFIA, NHLH2, NHS, NIN, NIPA1, NKAIN2, NME7, NMI, NMUR2, NOG, NOL4, NOL4L, NOVA1, NPAT, NPEPL1, NPNT, NPTN, NPTX1, NPTX2, NR2C2AP, NR3C2, NRBF2, NRP1, NUP133, NYAP2, OBI1, OSBPL11, OTUD3, OTUD4, PAK6, PALS1, PAN3, PBOV1, PBX3, PCDH10, PCDH15, PCDHB4, PCYOX1, PDCD1LG2, PDE1C, PDE4DIP, PDGFD, PDGFRA, PDIA3, PDIK1L, PDS5A, PDZD11, PEX5L, PFN2, PGAP1, PGM2L1, PGRMC2, PHACTR2, PHAF1, PHAX, PHF20, PHF3, PHLDB2, PIGA, PIGP, PIK3C2A, PIKFYVE, PIP4P1, PIP4P2, PITPNM2, PLAA, PLAC8L1, PLCB1, PLCB4, PLCL2, PMEPA1, PNRC2, POLR1B, POU3F2, POU6F1, PPARG, PPARGC1A, PPIG, PPP1CB, PPP1R10, PPP1R15B, PPP2CA, PPP2R5E, PPP6R1, PPP6R2, PPP6R3, PRICKLE2, PRKAA1, PRKAA2, PRKD3, PRNP, PROX1, PRR15, PRSS16, PRUNE2, PSAP, PSD, PSMC2, PTEN, PTGER2, PTGER3, PTGES3, PTH, PTP4A1, PTPN4, PTPRD, PTPRG, PTPRM, PTS, PURG, PWWP3B, PXDN, PXYLP1, QKI, R3HDM1, RAB12, RAB14, RAB30, RAB34, RAB5A, RAB9B, RACGAP1, RAG1, RAI2, RALBP1, RANBP17, RAP2C, RAPGEF4, RASA1, RASGEF1A, RBFOX2, RBM17, RBM24, RBM25, RBM33, RC3H2, RDH11, REDIC1, RELCH, RFX7, RFXAP, RGPD2, RHD, RHOBTB1, RIMKLA, RIMS1, RMND5A, RNASET2, RNF145, RNF216, RNF38, RNF41, RO60, ROBO1, ROBO2, ROCK1, RORB, RPA2, RPF2, RPS17, RRAGD, RSBN1L, RSPH3, RSRP1, RTCA, RTN1, RTN4, RUNX1T1, RUNX3, RXFP2, S1PR1, SACS, SAMTOR, SAR1B, SASH1, SBF2, SBNO1, SCD, SCN9A, SCUBE3, SDR42E1, SEC23B, SECISBP2L, SEL1L3, SEMA5B, SERBP1, SESN2, SESN3, SESTD1, SFMBT1, SGCB, SGMS1, SH3D19, SHANK2, SIGLEC8, SIK1, SIRT7, SIX4, SIX6, SKIDA1, SKP1, SLAIN1, SLC13A1, SLC13A2, SLC22A11, SLC24A2, SLC24A3, SLC25A12, SLC25A14, SLC25A33, SLC25A44, SLC26A4, SLC2A3, SLC39A12, SLC44A1, SLC46A1, SLC4A10, SLC6A5, SLC6A6, SLC8A1, SLCO5A1, SLF2, SMAD5, SMARCD2, SMG1, SMOC1, SMOC2, SMS, SMURF2, SNAP25, SNAP29, SNAP91, SNAPIN, SNN, SNRPE, SNURF, SNX14, SNX5, SOCS5, SOD2, SON, SOS1, SOS2, SOX4, SPART, SPATA2, SPEN, SPIRE1, SPN, SPOPL, SPRED1, SPTY2D1, SRA1, SRSF11, SRSF2, SSH1, SSR1, ST18, ST3GAL6, ST8SIA3, STAT3, STC1, STEAP4, STIM2, STIMATE, STK33, STK38L, STON2, STOX2, STX6, STXBP5L, SUGT1, SULF1, SYBU, SYNJ1, SYT6, SZRD1, TAF4, TANC1, TBCEL, TBL1XR1, TBPL1, TBX19, TCEA1, TCF4, TEAD1, TEK, TENT2, TENT5B, TERB1, TERF2, TESK2, TET3, TFCP2L1, TFDP2, TGFA, TGFB2, TGFBR2, TGFBRAP1, TGIF2, TGOLN2, THRA, THSD7A, TIMM23, TIMP2, TLCD5, TLE1, TMED7, TMEM150A, TMEM161B, TMEM170A, TMEM170B, TMEM217, TMEM239, TMEM250, TMEM50B, TMEM63B, TMEM64, TMEM9B, TMOD2, TNFRSF1B, TNRC6A, TNRC6B, TNRC6C, TOGARAM1, TOM1L2, TP53INP1, TPP1, TRERF1, TRIM2, TRIM23, TRIM3, TRIM37, TRIM59, TRIOBP, TSC1, TSHZ1, TSPAN18, TSPYL2, TTLL9, TTYH3, TUBB6, TXNIP, TYW1, UBC, UBE2D1, UBE2D2, UBE2W, UBFD1, UBN2, UBR1, UBXN2B, UCP3, UGT1A8, UGT8, UHMK1, UHRF2, ULK2, UNC13A, UNC79, USP13, USP28, USP31, USP33, USP47, USP48, USP6, VCF1, VCF2, VCPIP1, VGLL3, VGLL4, VMP1, VPS13D, VSIG10, WASHC4, WASL, WDFY4, WDR47, WIPF2, WNK1, WNT2B, WRNIP1, WTAP, XPO4, ZBTB18, ZBTB37, ZBTB4, ZBTB7A, ZBTB8A, ZC3H12B, ZCCHC14, ZDHHC14, ZDHHC23, ZDHHC7, ZDHHC9, ZEB2, ZFPM2, ZFYVE9, ZIC5, ZMAT3, ZNF12, ZNF148, ZNF217, ZNF250, ZNF263, ZNF275, ZNF3, ZNF429, ZNF451, ZNF549, ZNF555, ZNF567, ZNF594, ZNF609, ZNF614, ZNF671, ZNF680, ZNF704, ZNF711, ZNF714, ZNF800, ZPLD1

Column: Table_4.XLSX-miR-301a-3p-Unnamed_3
Caption: Supplementary Table **S4**  Click here for additional data file
Genes (357): AAK1, ABCB7, ABRAXAS2, ACBD3, ACBD5, ACSL4, ACVR1, ADAM12, ADGRB3, AGFG1, AGO1, AGO4, AKAP1, ANKIB1, ANKRD13C, APCDD1, APPL1, ARAP2, ARHGAP1, ARHGAP12, ARHGEF12, ARHGEF4, ARID4B, ARL6IP1, ARX, ASXL2, ATG14, ATG16L1, ATP11A, BAG5, BAHD1, BBX, BHLHE41, BLCAP, BMPR2, BPTF, BRWD1, BRWD3, BTAF1, BTBD3, BTF3L4, BTG1, CAMSAP2, CAPRIN2, CBFB, CCDC126, CCDC6, CCDC85A, CCDC88A, CD69, CDADC1, CDK19, CDS1, CEP170, CEP55, CFL2, CHD5, CHIC1, CHMP3, CHST1, CHST11, CLCN3, CLCN5, CLIP1, CLTC, CMPK1, CNOT7, COX8C, CPEB1, CPEB3, CRISPLD1, CSF1, CSMD1, CUL3, CYLD, CYP2U1, DAAM1, DCP2, DDX6, DGKE, DIAPH3, DICER1, DNAJC16, DNAL1, DPYSL2, DSEL, DYNC1LI2, DYNLL2, EDN1, ELK3, EMX2, ENDOD1, ENPP5, EOGT, EPS15, ERBIN, EREG, ESR1, EXOC5, FAM234A, FASTK, FAT3, FBXO28, FBXO48, FBXW11, FMR1, FOSL1, FOXF2, FRMD6, FRZB, FSTL5, FXR1, FZD6, GADD45A, GAREM1, GDA, GJA1, GOLT1B, GPR158, GRB10, GTF2H1, HABP4, HBP1, HECA, HECW2, HEG1, HIPK3, HIVEP2, HOXA3, HPRT1, HS3ST5, IER3IP1, IGF1, IGSF3, IL15, INHBB, INSIG1, IRF1, ITGB8, ITPR1, ITPRIPL2, JAKMIP1, JARID2, KBTBD8, KCNA4, KCTD20, KDM2A, KIF13A, KLF7, KLHL20, KMT2C, LCLAT1, LCOR, LDLR, LDLRAD4, LGALSL, LNPEP, LONRF1, LRCH1, LRIG1, LRP12, LRP4, MACIR, MAP3K9, MAPK1, MB21D2, MBNL1, MDFIC, MDM4, MECP2, MED12L, MEMO1, MEOX2, MET, MFSD6, MID1IP1, MIER1, MIGA1, MIGA2, MLLT10, MLLT6, MYBL1, MYT1, MYT1L, NAA30, NAA50, NALF1, NCOA1, NDEL1, NEUROG1, NHLH2, NIPA1, NPAT, NPEPL1, NPNT, NPTN, NR3C2, NRBF2, NUP133, PAK6, PAN3, PDGFRA, PDIK1L, PEX5L, PGM2L1, PHAF1, PHF20, PHF3, PIGA, PIK3C2A, PIKFYVE, PIP4P1, PIP4P2, PITPNM2, PLAA, PLCB1, PMEPA1, POU3F2, PPARG, PPP1R15B, PPP6R1, PPP6R2, PPP6R3, PRKAA1, PRKD3, PRUNE2, PSAP, PSD, PTEN, PTGES3, PTP4A1, PTPN4, PTPRG, PTPRM, PXDN, R3HDM1, RAB14, RAB34, RAB5A, RAB9B, RACGAP1, RALBP1, RAP2C, RAPGEF4, RASGEF1A, RBM25, RELCH, RFX7, RNF145, RNF216, RNF38, RO60, ROBO2, RPA2, RRAGD, RTCA, RTN1, RUNX3, S1PR1, SAMTOR, SAR1B, SASH1, SBF2, SBNO1, SECISBP2L, SEL1L3, SESTD1, SFMBT1, SGCB, SH3D19, SHANK2, SIK1, SIX4, SKIDA1, SKP1, SLAIN1, SLC13A2, SLC24A2, SLC24A3, SLC44A1, SLC6A6, SLC8A1, SMAD5, SMARCD2, SMOC1, SMOC2, SNAP25, SOCS5, SOS2, SOX4, SPART, SPATA2, SPEN, SPOPL, SPTY2D1, ST18, ST8SIA3, STIM2, STIMATE, STK33, STX6, SULF1, SYBU, SYT6, SZRD1, TAF4, TBL1XR1, TENT2, TENT5B, TESK2, TET3, TFCP2L1, TGFB2, TGFBR2, THSD7A, TMEM170B, TMEM250, TMEM50B, TNRC6A, TOGARAM1, TOM1L2, TRERF1, TRIM2, TRIM3, TRIM37, TSC1, TSPYL2, TTYH3, UBE2D1, UBE2D2, UBN2, UBXN2B, UCP3, ULK2, USP13, USP28, USP33, VGLL4, VPS13D, VSIG10, WASL, WDR47, WNK1, WNT2B, WRNIP1, ZBTB18, ZBTB4, ZCCHC14, ZDHHC23, ZFPM2, ZFYVE9, ZMAT3, ZNF217, ZNF609, ZNF711, ZNF800, ZPLD1

Column: Table_3.XLSX-工作表1-Table_S3_Detail_of_each_meta-DE_mRNA
Caption: Supplementary Table **S3**  Click here for additional data file
Genes (92): ADCYAP1R1, AGPAT4, AK5, AKAP12, ANKH, APOOL, ATG7, ATP1B3, ATP5IF1, ATP6V1D, ATP8A2, BCAT1, CADPS, CARS1, CLK3, COPS4, COPS8, COQ3, COX4I1, COX5A, COX7B, CRBN, DAP3, DCLK1, DLD, DNM1L, ELAVL2, FAF1, FGF12, GDAP1, GLRX3, GM2A, GSK3B, GSTA4, IDI1, IFIT3, IVD, KIF3A, KLF3, KPNA5, LANCL2, LRPAP1, MAP2, MAPK8, MKKS, MRPS15, MTCH2, MXRA7, NDUFA10, NDUFC1, NDUFS1, NLK, NTRK3, PAFAH1B2, PALS1, PGK1, PIGN, POP4, PPFIA2, PPP2CA, PSMA5, RAD23B, RAP1GDS1, RAP2A, RBM8A, RHEB, RNF7, SDHC, SEMA5A, SF3A1, SKIC8, SNCA, SRPK2, SRPRB, SRRD, SUB1, TFG, TGFBRAP1, TIMM10B, TIMM8B, TRIP12, TSPAN3, UBE2V2, UQCR10, USP9X, VAPA, VAPB, VTI1B, WDR13, WHR1, WWOX, YY1

Column: Table_2.XLSX-Table_S2-Table_S2_meta-DE_mRNAs_expression_in_each_dataset
Caption: Supplementary Table **S2**  Click here for additional data file
Genes (93): ADCYAP1R1, AGPAT4, AK5, AKAP12, ANKH, APOOL, ATG7, ATP1B3, ATP5IF1, ATP6V1D, ATP8A2, BCAT1, CADPS, CARS1, CDC42, CLK3, COPS4, COPS8, COQ3, COX4I1, COX5A, COX7B, CRBN, DAP3, DCLK1, DLD, DNM1L, ELAVL2, FAF1, FGF12, GDAP1, GLRX3, GM2A, GSK3B, GSTA4, IDI1, IFIT3, IVD, KIF3A, KLF3, KPNA5, LANCL2, LRPAP1, MAP2, MAPK8, MKKS, MRPS15, MTCH2, MXRA7, NDUFA10, NDUFC1, NDUFS1, NLK, NTRK3, PAFAH1B2, PALS1, PGK1, PIGN, POP4, PPFIA2, PPP2CA, PSMA5, RAD23B, RAP1GDS1, RAP2A, RBM8A, RHEB, RNF7, SDHC, SEMA5A, SF3A1, SKIC8, SNCA, SRPK2, SRPRB, SRRD, SUB1, TFG, TGFBRAP1, TIMM10B, TIMM8B, TRIP12, TSPAN3, UBE2V2, UQCR10, USP9X, VAPA, VAPB, VTI1B, WDR13, WHR1, WWOX, YY1
